Gene lists read by software from the paper's tables and supplementary files (Rummagene). Names were converted to human gene symbols, whatever the organism studied; row order is not kept.

Genes (1294): SMAP2, MX1, PTGER4, BBLN, SPTY2D1, ICAM2, RBKS, SLC75A1, RAP1B, SCD, ABRACL, ITGB7, LUC7L, DBN1, RAC2, TECR, ARID5A, FOSL2, DOK2, SMCHD1, P2RY10, FTL, SH2D1A, KIAA0319L, UBE2B, CALM1, XCL2, EMC3, POU2F2, ERH, FYN, XRN1, CSTB, ALDOA, SLC25A6, IFT38, HMGB2, CAPG, RIC3, LCP1, PCBP2, PHB2, ATP5MC3, TRIM22, PRDX3, EPSTI1, APBA2, LITAF, IFIT1, FAS, LSM7, IKBIP, NAB2, SLC2A3, HLA-DPA1, EEF1A1, OSM, PGAM1, TMEM126B, ALDOC, EIF3E, AQP3, GK, MAL, MACF1, LSM5, MCRIP1, PATL2, DUSP23, STMN1, DNAJA1, SPATS2L, GCC2, CASP8, ARID4A, MXD1, ZNF292, TMEM167A, PLP2, CD37, PHF1, MPHOSPH8, ARID4B, TES, IRF4, EIF5A, CLDND1, ARF6, KIF21A, CYTIP, DEGS1, ZFP36L2, EIF3L, PPDPF, TNFRSF18, CISD3, MT3, PFDN5, NCOA3, PRDX2, IMPDH2, PRR5L, CAMK4, GNLY, SH3BP2, CD52, YWHAZ, TCAF2, ADORA2A, CTSW, CKLF, RCAN3, AIM2, ELL2, JAK1, SON, PRDX6, HERC5, MAT2B, ORMDL2, FKBP11, SLC38A1, DDX24, EIF3F, RAN, EDF1, BBX, HCST, SLC25A4, IDI1, BLM, NOSIP, RHBDD2, SYNGR2, ITM2B, RBPJ, CD247, WDR74, TRAF3IP2, NUB1, FOXN3, CD68, LY6E, PRKCH, NKG7, GPR183, FGFBP2, CD200R1, RBM8A, JMJD6, TM2D3, VAV1, CYTH2, FBLN5, LTB, COX4I1, C12orf75, RSL1D1, LUZP1, MT-CYB, PBX4, TMED2, LGALS1, NDUFAF3, IGFLR1, ATP6V0B, OAS2, DNAJB9, AREG, LGALS3BP, LMO4, PSMB1, CD70, GIMAP6, OSTF1, ARLN, ELOVL5, TUFM, CSNK1D, IVNS1ABP, MANF, RAD21, SEC23B, AFF1, SVIL, FOS, HOOK1, MAP2K3, AMD1, UBAP1, TERF2IP, AKAP13, CADM1, TRIM14, UNC45A, MGAT2, PHACTR2, MT2A, HSPA9, RORA, FNDC9, PLAAT3, PPM1K, ACTG1, DNAJB1, ISYNA1, ELOC, CD3D, COXFA4, SLCO4A1, NUCB2, ATP2B4, LGALS8, SETD2, FLNA, CCSER2, GNG2, PTPN22, TYROBP, ADIPOR1, RNF125, KDSR, TPI1, APP, CALM2, PTPN6, RUNX1, NAA50, TNRC6B, IL7R, EFHD2, STAT5A, NFKB1, MKRN1, POC1B, CASP4, PAXX, FRMD4B, GIMAP4, PDE4D, FAM3C, PABPC1, YY1AP1, VHL, NUCLEOLIN, ACADVL, SLBP, DSE, IL12RB2, LPAR2, GALC, EML2, STAT4, HLA-C, TAPBP, RGS1, HSPA4, GALM, SH2D2A, PAICS, F2R, TMEM179B, CHLSN, RNF113A, HLA-DQA1, UPP1, PPP3CC, ANXA2R, NAMPT, PALLD, TSPYL2, NME4, PSAT1, SSBP1, HLA-E, HSPA1B, ST8SIA4, ABLIM1, SUPV3L1, SDHA, PNRC1, ING2, FEZ1, CYSTM1, DNAJC1, ISCU, G6PD, TMEM243, SOCS3, GNAS, HLA-A, SH3KBP1, YARS1, WARS1, EIF3K, GPSM3, MAPK1IP1L, IL1RAP, PCMTD1, HMGA1, EOMES, TUBA1B, SUPT5H, GLIPR2, IRF1, COMMD6, MT-ND4, SPINT2, BTG1, SLA2, SEC14L1, SCAF11, IL23R, EEF1B2, BCL2A1, ELOVL4, PTGES3, CCNI, HSP90AA1, RANGAP1, ITGB2, SHFL, IQGAP2, AK4, TXNIP, ASCL2, PLAAT4, PPP1R2, TESPA1, PLSCR1, CD99, DUSP10, MT-ND4L, STMP1, HK1, RALA, ITM2A, MORF4L2, PSMB10, AP3S1, STAT1, CTSH, HM13, XRCC6, GYG1, PPP1CA, TRAPPC2B, LAYN, SEPTIN6, CD7, FLOT1, NFAT5, EVL, NOP53, IFIT3, COX7C, NOG, TXK, TMEM140, MTSS1, PDE3B, CCR5, IFNGR2, ZNRF1, GAMT, FTH1, CNIH1, ETS1, PPP1R14B, RGS10, AGK, ARRDC2, KLRC3, JAKMIP1, SPN, PGK1, ITGA4, COX7A2, TRAFD1, OGG1, TXN, SAMSN1, TUT4, SOD1, BTF3, TIMP1, CCDC85B, FKBP4, ACTA2, MTHFS, HLA-DPB1, ROMO1, ARL6IP5, CISH, CCNG1, ARHGEF3, CD53, FNBP4, PRNP, GMPPB, UFD1, TYMP, EZR, TTC1, MICAL2, GNA15, RIPOR2, ADK, STX10, MT-ND1, TMEM14C, NPM1, ARGLU1, SESN3, CRYBG1, RNF168, FCMR, YPEL5, CLIC1, CD44, PSMB8, PDIA6, GBP4, RBMS1, GLUD1, RNMT, IKZF1, TIGIT, CCT7, NAP1L1, CD6, MAST4, SLC66A3, IL18R1, CIAO1, CYC1, TNFRSF12A, PCBP1, FLT3LG, LSM14A, NHERF1, FOXP1, UAP1, LDLRAD4, ILF2, ZNF428, SPPL2A, COX8A, MCL1, ANXA2, HSPB1, ATP5F1B, DDIT4, GNPDA1, LDHB, APOBEC3D, IL16, ARMH1, TKT, HMGB1, SRA1, TMSB10, SSR4, MKNK1, SSB, MYO1B, CD82, ICAM1, IFNG, NDUFAB1, FNDC3B, CCR7, CDC42EP3, IRF8, REL, CCL4, LRRFIP1, CD2, TPM4, CCNL1, TC2N, TANK, CD69, CCDC107, S1PR5, ADGRG1, LY9, INSIG1, SELENOS, ZFP36L1, YWHAB, GATA3, ZBTB38, LRRN3, IL18RAP, IL17F, MORC3, PNPT1, NSMCE1, ARF5, HILPDA, GDI1, PARK7, PTMS, IFI35, FBL, CDKN1B, LDHA, DYNLL1, ZEB2, HDDC2, LSP1, TNFSF10, MSMO1, FURIN, NDUFB7, CCL4L2, CFAP36, VSIR, SEPTIN9, SAMD3, PYHIN1, LGALS3, TAP1, MAFF, TMEM120A, ZC3H12A, IFI16, BZW1, DENND1B, PHLDA1, TCP1, SDCBP, MDH2, CCT6A, PIK3AP1, MAPRE1, KAT6A, JPT1, NAP1L4, HMGN1, RIN3, GZMB, CTSC, RIPK2, VPS37B, ZEB1, B2M, HOPX, PKM, MT1X, CD58, H3-3A, CISD2, PBXIP1, TXNRD1, PDK3, ACTN1, ARID5B, LAT, PASK, VAT1, H2AZ1, CMTM7, GPR18, JUN, GBE1, DCK, YBX3, MT-ATP8, ATP5F1D, DNPH1, ITPR1, GZMH, SLC25A3, APRT, PELO, MX2, FDFT1, MYBL1, HCFC1R1, RBCK1, HPCAL1, TM9SF1, MT-ND2, ZCRB1, LAMP3, MMD, ISG20, BACH2, ZMYM2, PSMB9, CHCHD10, SF3B1, NFKBIZ, SLC20A1, RALGPS2, RBM25, HPGD, DNAJB11, PRDM1, GABARAPL1, TMF1, BNIP3L, STAT5B, C12orf57, SAT1, HIF1A, CNN2, CLK1, SRGN, DERL1, EIF4B, PMVK, PTGER2, LBR, GPR65, SPOCK2, SLAMF7, BCL2L1, TMIGD2, FASLG, YTHDC1, PHF20L1, SAMD9L, ANXA1, EPHX2, TOMM20, TNFAIP8, CSTF2T, DERL2, PCF11, SAR1B, NUP58, NELL2, ITGB1, CX3CR1, IFIH1, TRAF4, C1QBP, HK2, GAPDH, LEPROTL1, SYNE2, TGFBR3, FAAH2, ISG15, DDX6, NIBAN1, IFITM2, FKBP2, KDM5B, MSC, TRIM38, KLRC1, NDUFB2, LEF1, ZMIZ1, IL2RA, LMAN2, TNFRSF1B, EEF1D, CRTAM, GNG8, NOP14, CLINT1, YBX1, LAMTOR5, SARAF, HNRNPC, CD40LG, NGRN, JUNB, EIF1, CACYBP, PHGDH, P4HB, H3-3B, NCF1, CCNG2, TCEAL3, CYP51A1, NAPA, P4HA1, OAS1, PPIA, ADD3, CCL3, NOP58, SPART, FXYD5, RASA2, FABP5, G3BP1, LCP2, S100A10, RLF, GSPT1, BAZ1A, GTPBP8, CXCR4, ZYX, LCK, EEF2, DUSP6, LPXN, GZMA, IKZF3, SLC7A5, GIMAP2, SGK1, SINHCAF, ITM2C, TMEM109, APOBEC3C, CDK2AP2, PSMA6, RAB18, PIK3R1, PTMA, NDUFV1, TMBIM1, LYAR, PCNP, THEMIS, BID, R3HDM4, NDUFV2, POLR2E, CD3G, STK17B, VCL, CYTH1, CDC25B, APOBEC3G, ADAM8, MRFAP1, MAP2K1, SEPTIN7, HDDC3, CMC1, S100B, RAB27A, ARL14EP, PSMD14, BEX3, EIF3H, TMOD3, SH3YL1, BATF3, ADGRE5, SLC25A39, WSB1, LYST, TUBB4B, CEMIP2, CD55, TBC1D15, CORO1A, COXFA4L3, SSR2, MAP3K8, C9orf78, ACTB, EGLN3, UBE2L6, MT-ND3, UQCRB, FKBP5, TAF1D, CCT4, RNASET2, HINT1, MYO6, SEC61G, NDFIP2, RNF145, SELENOH, HNRNPUL1, STIP1, RELA, TRIP10, MCUB, PRDX5, SPTAN1, TNIP1, MAP4, TADA3, HLA-F, GLIPR1, DUSP16, UXT, INSIG2, S100A4, SNX9, TBCB, ATP5MC1, PRDX1, CFLAR, CD74, ESD, DDOST, TP53I13, SEC11C, TTC39C, IL23A, PLIN2, PITPNC1, NT5E, ITGAL, EPS15, MBP, RGS16, UBA52, ENO2, LAPTM5, DNAJC3, DHRS7, IRF7, TIMCC, STT3A, SELPLG, TPT1, NUDC, SNU13, BCLAF1, GIMAP5, LDLRAP1, IFNGR1, WAC, SATB1, COTL1, RACK1, CCDC93, MAF1, ZDHHC24, CEBPD, RNF149, PGM1, ANXA6, HSD17B11, USP36, GNG10, CHCHD2, SCML1, PNP, SIPA1L1, PCM1, ELOVL6, PLAC8, STAG3, UCP2, CNBP, PFKFB3, MIF, EPB41, SLAMF1, PSME2, NDRG1, BAK1, CD83, PNN, RNF213, ECI2, ME1, ADSS2, CCT2, UFM1, TIFA, PTPN7, SLTM, COPB2, IL32, CA2, EML4, NDUFB10, TRAF3IP3, CCT8, MIEN1, IRAK2, FYCO1, NSA2, RBBP7, ZAP70, OXNAD1, VAMP5, CLIC3, HLA-DRB1, TMEM50A, PPIB, TENT5C, NOP10, CCT3, DDAH2, ALKBH7, PSMC4, DRAP1, FCGR3A, CXCR3, ARF4, CXCR6, TRAT1, HLA-DRB5, THEM4, ALOX5AP, DUSP2, ASXL2, STAG2, USP15, CPD, SERBP1, EEIG1, PPP1R15A, TMEM123, IGBP1, CDC42SE2, IDS, HSPD1, TAGAP, CKAP4, COX17, AKNA, NHP2, ZNF706, CTLA4, SP140, SDF2L1, EIF3A, CNPY3, MCOLN2, POLR2H, CCL3L1, ARHGAP25, KLRB1, EIF4A2, DEK, CHST12, MYL6, IMPA1, ZNF460, BEX2, PIM1, CD38, ANP32B, FOSL1, SEC22B, SLC3A2, MTFP1, ANKRD12, SLC27A2, TMED9, SNRNP200, UGP2, UBE2E3, HSP90AB1, VIM, DYNLT3, CCT5, PHPT1, PECAM1, RSBN1, APBB1IP, RSF1, SYTL2, GZMK, NUCKS1, CNOT6L, AOAH, FAU, BTF3L4, CIAO2B, SUMO1, ATP5MC2, TNFRSF25, H2AZ2, CBLB, UNC119, LIMA1, DENND10, LBH, PSME1, KLRD1, RNF11, IFI44, FAM177A1, OASL, SELENOK, FAM216A, ALG2, NSD3, ID2, MICOS13, UBASH3A, HMGN3, SCAND1, PSTPIP2, GTF3A, HUWE1, MGAT1, TMSB4X, GPR174, CD27, YIPF5, PTTG1IP, RBL2, IFITM3, EID1, TOX, CREBRF, SSU72, RANBP2, ERO1A, PFN1, PEBP1, ZBTB16, SAFB2, EXOC2, MAP1LC3B, PPP1CB, MB21D2, LTA, GPS1, RIT1, IL2RB, PYCR1, TPP1, NPW, GADD45B, CREM, RUNX3, RORC, RNF19A, YY1, PDCD4, NFKB2, CDC42, CST7, SP100, CDKN2AIP, PA2G4, WIPF1, DUSP5, REG4, C21orf91, PRMT1, HNRNPDL, ICOS, LYRM1, SURF4, EMP3, CCL20, ZNFX1, HNRNPF, GPR137B, CD8A, SLC1A5, APEX1, CD226, TBX21, TOR1AIP1, SLC25A5, APMAP, KIF3B, ANTKMT, P2RY14, IER3, LAIR2, RALGDS, SHMT2, TGIF1, PRF1, TMED10, SIT1, BTN3A2, ANXA4, LAPTM4A, SUB1, H2AC6, SLC4A10, CD8B, ELMO1, VDAC3, RAB5IF, CD3E, GBP1, MDFIC, CEBPZ, MATK, SEC24A, NBN, CENPV, GYPC, PRSS23, BCL2L11, LIMD2, CREBZF, PPA1, GADD45GIP1, HNRNPA1, TSC22D3, RCAN2, SLC16A3, SEC24D, LDLR, ELF1, CCR6, ENO1, TNFRSF4, STK17A, POMP, DSTN, ST13, NFKBIA, TMEM258, LMAN1, SCP2, DDA1, TRAM1, S1PR1, CIB1, SERINC5, KRT10, HMGN2, XAF1, TMBIM6, CD63, GNPTAB, TRABD2A, PSMA3, PDE4B, BACC1, BHLHE40, FYB1, NME2, ERN1, KIF2A, ACTR3, PEX2, DRC9, RGCC, RGS3, IL26, HAVCR2, OSTC, GTF2B, ATRAID, TMED5, LMNA, GSTP1, STAT2, TMEM204, SELENOW, H4C3, TNF, NDUFA6, CTSB, LAP3, CNN3, SLC2A1, GPR171, CCR1, SPCS3, SSR3, GABARAPL2, NACA, PIK3IP1, COA3, C1orf21, HSPE1, NEXN, ACAP1, PSMA1, THRAP3, LAG3, MYL12A, BANF1, EIF4EBP3, CDC37, EGR2, CD151, SPCS2, RGS2, MYO1G, PPP2R5C, TNFRSF9, GPX4, GPAT4, NEK7, DPP4, CELF2, KDELR2, HLA-B, G3BP2, ANKRD37, PLEK, SNX5, LMO7, PRMT2, SEC61A1, HLA-DRA, PCK2, SH3BP5, CDC26, ABI3, DCXR, RALY, RHEB, SLA, SELL, COX14, TALDO1, PFKP, TCF7, SRSF2, CSRNP1, SLC15A4, DUSP4, TLN1, NUP98, PRXL2A, IFI27L2, SYPL1, CCDC32, IKZF4, CSDE1, UBC, BATF, FAM162A, SMCO4, PNISR, AIF1, SMIM3, DDX18, BNIP3, VCP, BST2, IL4I1, PHB1, RAB11FIP1, GIMAP7, ADAM19, RILPL2, PTPRC, S100A6, TOMM7, CLEC2D, SEC61B, TEX30, ST3GAL4, CRELD2, TOMM22, ITGAE, CD28, HMGCS1, PDE4A, SLC25A38, ATXN1, SAFB, GSTK1, CCL5, RGL4, TPD52, ATM, TLE5, ERAP2, IRF2, MSL3, YWHAQ, SH3BGRL3, MYDGF, ISCA1, CMTM6, PNPLA2, IFITM1, SDF4, ZBTB32, SP110, ZFP36, IDH2, IFIT2, CBFB, CDKN1A, TUBA1A, EIF2AK2, A1BG, MCM6, IK, FAM174C, BPGM, RASSF2, NCR3, NEDD9, S100A11, STING1
Column: 41467_2024_49050_MOESM4_ESM.xlsx-Supplementary_Data_12-Supplementary_Data_12_Gene_markers_for_each_CD8_T_cluster_compared_to_all_other_clusters

Genes (11): IL17A, CXCL10, IL13, IL22, IL10, IL6, TNF, CCL2, IL5, IL2, IFNG
Column: 41467_2024_49050_MOESM4_ESM.xlsx-Supplementary_Data_13-Unnamed_6

Genes (32): CD7, GZMB, TNFRSF18, NFKBIA, CD40LG, TNF, MYL12A, SOCS1, RGS1, CCR7, VIM, LGALS1, TNFRSF1B, IL2RA, S100A6, LTA, CMTM6, CLIC1, CD99, MT2A, CISH, LTB, IFNG, TNFRSF4, S100A10, LGALS3, S100A11, IL4I1, SELL, SLAMF1, TCF7, ANXA2
Column: 41467_2024_49050_MOESM4_ESM.xlsx-CD4_T_d0_vs_d70_in_BCG_Grp-Unnamed_16

Paper: PMC11189459 (part 2 of 2)
